Paper: PMC9004563
Gene lists read by software from the paper's tables and supplementary files (Rummagene). Names were converted to human gene symbols, whatever the organism studied; row order is not kept.

Column: aging-14-203964-s003.xlsx-Net_Best4_Enterocytes-Supplementary_Table_4_The_interactions_among_the_enriched_pathways_and_the_differentially_expressed_genes_in_Best4_enterocytes
Caption: the function pathways and genes in enterocytes of the above three subtypes were identified (**Supplementary Tables 4**)
Genes (59): ALDOB, ANGPT1, BCL2, BIRC3, BNIP3, BRCA1, CDC37, CFLAR, CNTFR, CRTC2, DAB2IP, DDIT4, EPOR, ERBB3, FGFR4, GADD45A, GADD45B, GNB5, GNG11, GNG12, IGF1R, IKBKB, IL10RA, IL11RA, IL12RB2, IL21R, IL2RG, IRS2, ITGA2B, ITGAV, ITGB1, ITGB6, JAK1, KRAS, LAMA2, LIFR, LPAR3, LPAR4, MTMR3, MTMR4, MTOR, PDHB, PFKP, PIK3AP1, PIK3C3, PIK3CA, PIK3CB, PIK3CD, PIK3CG, PIK3R1, PIK3R2, PIK3R3, PIK3R4, PPP2CB, PPP2R1A, PPP2R2A, PPP2R2D, PPP2R3A, PPP2R5A

Column: aging-14-203964-s003.xlsx-Net_Best4_Enterocytes-Unnamed_1
Caption: the function pathways and genes in enterocytes of the above three subtypes were identified (**Supplementary Tables 4**)
Genes (70): ALDOB, ANGPT1, BCL2, BIRC3, BNIP3, BRCA1, CDC37, CFLAR, CNTFR, CRTC2, CTSZ, DAB2IP, DDIT4, EPOR, ERBB3, FGFR4, GADD45A, GADD45B, GADD45G, GNB5, GNG11, GNG12, IGF1R, IKBKB, IL10RA, IL11RA, IL12RB2, IL21R, IL2RG, IRS2, ITGA2B, ITGAV, ITGB1, ITGB6, JAK1, KRAS, LAMA2, LIFR, LMNA, LPAR3, LPAR4, MTMR3, MTMR4, MTOR, NOS2, PARP2, PDHB, PFKP, PGK1, PIK3AP1, PIK3C3, PIK3CA, PIK3CB, PIK3CD, PIK3CG, PIK3R1, PIK3R2, PIK3R3, PIK3R4, PIK3R5, PPP2CB, PPP2R1A, PPP2R2A, PPP2R2D, PPP2R3A, PPP2R5A, PPP2R5C, RAC1, RPS6KB2, SGK2

Column: aging-14-203964-s005.xlsx-Net_Immature_Enterocytes_2-Supplementary_Table_6_The_interactions_among_the_enriched_pathways_and_the_differentially_expressed_genes_in_immature_enterocytes_2
Caption: pathways and genes in enterocytes of the above three subtypes were identified (Supplementary Tables 4–**6**)
Genes (67): AKT1S1, ALDOB, ANGPT2, BAX, BNIP3, BRCA1, CCND2, CDC37, CFLAR, CNTFR, CRTC2, CTSD, DAB2IP, EPOR, ERBB3, EREG, FGFR4, GNB5, GNG11, GNG12, GNGT2, IGF1R, IKBKB, IL10RA, IL12RB2, IL15, IL21R, IL22RA1, IL2RG, IRF9, IRS2, ITGA11, ITGA2, ITGA2B, ITGAV, ITGB1, ITGB6, JAK1, KRAS, LAMA2, LAMB1, LIFR, LPAR2, LPAR3, LPAR4, MTMR3, MTMR4, MTOR, NOS2, PDGFA, PDHB, PIK3AP1, PIK3C3, PIK3CA, PIK3CB, PIK3CD, PIK3CG, PIK3R1, PIK3R2, PIK3R3, PPP2CA, PPP2CB, PPP2R1A, PPP2R3B, PPP2R3C, PPP2R5C, PPP2R5D

Column: aging-14-203964-s005.xlsx-Net_Immature_Enterocytes_2-Unnamed_1
Caption: pathways and genes in enterocytes of the above three subtypes were identified (Supplementary Tables 4–**6**)
Genes (82): AKT1S1, ALDOB, ANGPT2, BAX, BNIP3, BRCA1, CASP6, CCND2, CDC37, CFLAR, CNTFR, CRTC2, CTSD, CTSZ, DAB2IP, EPOR, ERBB3, EREG, FGFR4, GADD45B, GNB5, GNG11, GNG12, GNGT2, IGF1R, IKBKB, IL10RA, IL12RB2, IL15, IL21R, IL22RA1, IL2RG, IRF9, IRS2, ITGA11, ITGA2, ITGA2B, ITGAV, ITGB1, ITGB6, JAK1, KRAS, LAMA2, LAMB1, LIFR, LPAR2, LPAR3, LPAR4, MAP3K7, MTMR3, MTMR4, MTOR, NOS2, NOS3, PARP2, PARP4, PDGFA, PDHB, PFKP, PIK3AP1, PIK3C3, PIK3CA, PIK3CB, PIK3CD, PIK3CG, PIK3R1, PIK3R2, PIK3R3, PLCG2, PMAIP1, PPP2CA, PPP2CB, PPP2R1A, PPP2R3B, PPP2R3C, PPP2R5C, PPP2R5D, PPP2R5E, RAC1, RPS6KB2, SGK2, SGK3

Column: aging-14-203964-s004.xlsx-Net_Enterocytes-Supplementary_Table_5_The_interactions_among_the_enriched_pathways_and_the_differentially_expressed_genes_in_enterocytes
Genes (59): AKT1S1, ANGPT1, ANGPT2, BECN1, BRCA1, CCND2, CDC37, CDK2, CFLAR, CRTC2, CSF1, CTSD, EPOR, ERBB3, EREG, F2R, FGFR4, FLT3LG, GNG11, GNG12, GNGT2, IGF1, IGF1R, IKBKB, IL2RG, IRS2, ITGA2, ITGA2B, ITGAV, ITGB1, KRAS, LAMA2, LAMB1, LDHC, LPAR2, LPAR3, LPAR4, LPAR5, MTMR14, MTMR4, MTOR, NOS3, PDGFA, PDHB, PFKP, PIK3AP1, PIK3C3, PIK3CA, PIK3CB, PIK3CG, PIK3R1, PIK3R4, PPP2R1A, PPP2R1B, PPP2R2A, PPP2R5A, PPP2R5B, PPP2R5C, PRKACA

Column: aging-14-203964-s004.xlsx-Net_Enterocytes-Unnamed_1
Genes (66): AKT1S1, ANGPT1, ANGPT2, BECN1, BRCA1, CCND2, CDC37, CDK2, CFLAR, CRTC2, CSF1, CTSD, EPOR, ERBB3, EREG, F2R, FGFR4, FLT3LG, GNG11, GNG12, GNGT2, IGF1, IGF1R, IKBKB, IL2RG, IRS2, ITGA2, ITGA2B, ITGAV, ITGB1, KRAS, LAMA2, LAMB1, LDHC, LPAR2, LPAR3, LPAR4, LPAR5, MTMR14, MTMR4, MTOR, NOS3, PDGFA, PDHB, PFKP, PIK3AP1, PIK3C3, PIK3CA, PIK3CB, PIK3CG, PIK3R1, PIK3R4, PIK3R5, PPP2R1A, PPP2R1B, PPP2R2A, PPP2R5A, PPP2R5B, PPP2R5C, PPP2R5D, PRKACA, RPS6KB2, RRAGB, SGK2, SGK3, SLC2A1
